Paper: PMC12240778
Gene lists read by software from the paper's tables and supplementary files (Rummagene). Names were converted to human gene symbols, whatever the organism studied; row order is not kept.

Column: Table2.xlsx-Sheet1-Supplementary_Table_2_The_intersecting_genes_of_the_DEGs_between_LUAD_and_adjacent_normal_tissues_and_lung_TRM_cells-related_genes
Genes (130): ACP5 ADAM12 ADGRE5 AHNAK ALOX5AP ARC ARHGAP11A ASF1B ASPM B4GALT2 BATF BIRC5 BUB1B CA2 CCDC167 CCL20 CCNA2 CCNB2 CD101 CDC20 CDC45 CDCA5 CDCA7 CDK1 CDKN2A CDKN3 CDT1 CENPF CENPU CENPW CEP55 CHAF1B CHPF CLIC5 COL5A1 CPD CPNE7 CRIM1 CTSH CXCL13 DAPK2 DENND3 DHCR24 DTL DUSP4 E2F1 EEF1A2 EGR2 EMP1 ENO1 EPAS1 EXO1 EZH2 F8 FABP5 FAM167A FEN1 FHL1 FOXM1 GAPDH GINS2 GMNN GPRIN1 HBEGF HKDC1 HLA-DPA1 HLA-DQA1 HLA-DQB1 HLA-DRA HLA-DRB1 HLA-DRB5 HLF HMBS IL33R IL4I1 JDP2 KIF11 KLF4 LMNB1 MCM2 MCM4 MKI67 MROH6 MTHFD2 MYBL2 NCAPH NEDD9 NUSAP1 OASL PAQR4 PDIA6 PKMYT1 PPARG PPIF PTPN13 PTTG1 RAB11FIP1 RACGAP1 RAD51AP1 RGCC RMI2 RNASEH2A RRM2 S100A4 SACK1D SCD SLC16A3 SLC6A8 SLC7A5 SRGN STOM STX11 TESC TIMELESS TK1 TNFRSF18 TNFRSF25 TOP2A TOX2 TPX2 TUBG1 TYMS UBE2C UBE2T UHRF1 VIM VSTM2L ZBED2 ZFP36 ZWINT

Column: Table3.xlsx-Sheet1-Supplementary_Table_3_The_62_prognostic_genes_identified_in_the_univariate_Cox_regression_analysis
Genes (62): ADAM12 ALOX5AP ARHGAP11A ASF1B ASPM BIRC5 BUB1B CCL20 CCNA2 CCNB2 CDC45 CDCA5 CDK1 CDKN3 CENPF CENPU CENPW CEP55 CHAF1B CLIC5 CTSH DAPK2 DTL ENO1 EXO1 FHL1 FOXM1 GAPDH GPRIN1 HLA-DPA1 HLA-DQA1 HLA-DQB1 HLA-DRA HLA-DRB1 HLA-DRB5 HLF KIF11 MCM4 MKI67 MTHFD2 MYBL2 NCAPH NEDD9 NUSAP1 OASL PAQR4 PKMYT1 PTTG1 RACGAP1 RAD51AP1 RRM2 SACK1D SLC16A3 SLC6A8 TK1 TOP2A TPX2 TUBG1 TYMS UBE2C UBE2T ZWINT

Column: Table5.xlsx-Sheet1-Unnamed_6
Genes (1933): ABCF1 ABHD12 ABRACL ACOT7 ACP1 ACP5 ACTB ACTL6A ACTN1 ACTN4 ACTR10 ADAM15 ADAM9 ADD3 ADGRF1 ADGRF5 ADGRG1 ADIRF ADK ADRM1 AFDN AGER AGR3 AHCY AHCYL2 AHNAK AHR AK1 AKR1A1 AKR1B1 AKR1C3 AKT1S1 AKT2 ALCAM ALDH1A1 ALDH6A1 ALDOA ALOX5 ALOX5AP ALPL AMIGO2 ANAPC11 ANAPC15 ANGPTL4 ANKRD29 ANKRD36C ANKRD37 ANLN ANP32A ANP32B ANP32E ANPEP ANTKMT ANXA1 ANXA11 ANXA2 ANXA4 AOPEP AP2M1 AP2S1 AP3S1 APCDD1 APLP2 APOC1 APOD APOE APRT AQP1 AQP3 AQP4 AQP5 AREG ARFGEF3 ARHGAP11A ARHGAP11B ARHGDIB ARID4A ARIH1 ARL2 ARL3 ARL5B ARL6IP1 ARL6IP4 ARL6IP6 ARLN ARMC10 ARNT2 ARPC1A ARPC1B ARPC4 ARPC5L ARPP19 ARRDC1 ARRDC3 ASAH1 ASAP1 ASCC2 ASF1B ASPH ASPHD1 ASPM ASRGL1 ASS1 ATAD2 ATAD3A ATAD3C ATAD5 ATF3 ATF4 ATF5 ATG101 ATG12 ATG3 ATIC ATOX1 ATP10B ATP11A ATP1A1 ATP1B1 ATP1B3 ATP5F1B ATP5F1D ATP5MC3 ATP5ME ATP5MF ATP5MJ ATP5PB ATP5PD ATP6AP1 ATP6V0B ATP6V0E1 ATP6V1D ATP6V1F AUP1 AURKA AURKAIP1 AURKB AZGP1 AZIN1 B2M B3GNT7 B4GALT1 B4GALT5 BAD BAG3 BAG6 BAIAP2 BANF1 BARD1 BASP1 BAZ1A BAZ1B BCAM BCAT1 BCCIP BCL2L12 BCL6 BCL7B BCL7C BDH2 BEX2 BEX3 BEX4 BIK BIN1 BIRC3 BIRC5 BLOC1S1 BLVRA BLVRB BMAL2 BMP2 BNIP3 BNIP3L BOLA3 BOP1 BRCA1 BRI3 BRI3BP BRIX1 BST2 BTF3L4 BTG1 BTG2 BUB3 BUD31 BZW2 C11orf96 C14orf119 C16orf89 C19orf33 C1QA C1QB C1QBP C1R C1orf198 C2 C21orf58 C3 C4BPA C6orf62 C8orf33 CACYBP CALD1 CALM1 CALM2 CALM3 CALU CAMK1D CAMK2N1 CAPN2 CAPN8 CARHSP1 CARS2 CAST CAT CAV1 CAVIN3 CBX1 CBX3 CBX5 CCDC167 CCDC34 CCDC80 CCDC88B CCL18 CCL2 CCL20 CCL3 CCL3L3 CCL4 CCL4L2 CCN1 CCN2 CCNA2 CCNB1 CCNB2 CCND1 CCNE1 CCNI CCNL1 CCT2 CCT3 CCT4 CCT5 CCT6A CCT7 CCT8 CD151 CD164 CD164L2 CD24 CD2AP CD320 CD40 CD44 CD52 CD55 CD59 CD63 CD81 CD83 CD99 CDC123 CDC20 CDC25B CDC42EP1 CDC42EP4 CDC42EP5 CDC45 CDC50A CDC6 CDCA3 CDCA4 CDCA5 CDCA7 CDCA7L CDCA8 CDCP1 CDH23 CDK1 CDK4 CDKN2A CDKN2B CDKN2C CDKN3 CDT1 CEACAM5 CEACAM6 CEBPA CEBPB CEBPD CEMIP2 CENPA CENPE CENPF CENPH CENPK CENPM CENPN CENPU CENPV CENPW CEP15 CEP55 CETN2 CFDP1 CFL1 CFLAR CGNL1 CH25H CHAF1A CHCHD2 CHCHD3 CHEK1 CHI3L1 CHLSN CHMP2A CHMP4A CHP1 CHPT1 CHTOP CHURC1 CIAO2B CIP2A CISD2 CIT CITED2 CKAP2 CKAP2L CKB CKLF CKS1B CKS2 CLDN10 CLDN4 CLDN6 CLIC1 CLIC3 CLIC6 CLN6 CLPTM1L CLSPN CLSTN1 CLTC CLU CMC1 CMC2 CMIP CMSS1 CNBP CNIH4 CNN3 COA1 COA3 COL6A2 COMMD4 COMMD7 COMT COMTD1 COPA COPS3 COPS6 COPS8 COPZ1 COQ2 CORO2A COTL1 COX14 COX17 COX20 COX4I1 COX5A COX6B1 COX6C COX7A2 COX7B COX7C COX8A COXFA4 COXFA4L3 CP CPE CPEB4 CPM CRABP2 CRACR2B CREB3L1 CREB5 CRIP1 CSDE1 CSE1L CSF1 CSF2RA CSF3R CSNK1E CSNK2B CST3 CSTA CSTB CTNNA1 CTNNAL1 CTNNBIP1 CTSC CTSE CTSH CTTN CUTA CWC15 CX3CL1 CXADR CXCL1 CXCL14 CXCL17 CXCL8 CXCR4 CYB561 CYBRD1 CYC1 CYCS CYP1B1 CYP4B1 CYSTM1 DAAM1 DAB2 DAD1 DAPK2 DAZAP1 DBF4 DBNDD1 DCBLD2 DCTPP1 DCUN1D5 DDAH1 DDAH2 DDIT4 DDR1 DDT DDX17 DDX24 DDX39A DDX3X DDX46 DDX5 DEDD2 DEK DENR DEPDC1 DGCR6L DGKD DGUOK DHCR24 DHFR DHPS DHRS7 DIAPH3 DKC1 DLC1 DLGAP5 DMAC1 DMKN DNAJA1 DNAJB1 DNAJB9 DNAJC12 DNAJC19 DNAJC5 DNAJC8 DNAJC9 DNMT1 DNTTIP1 DPM2 DPP4 DPY30 DRAM1 DRG1 DSN1 DTL DTYMK DUSP4 DUSP5 DUSP6 DUT DYNC2I2 DYNLL1 DYNLT1 DYNLT2B E2F1 EAPP EBNA1BP2 EBP EBPL ECH1 ECHDC1 ECHDC2 ECHS1 ECI1 ECT2 EDF1 EDIL3 EDN1 EEF1A1 EEF1AKMT2 EEF1B2 EEF1D EEF2 EEIG1 EFEMP1 EFHD2 EFNA5 EFNB2 EGFL7 EGLN2 EGLN3 EGR1 EHF EID1 EIF1 EIF1AX EIF2AK1 EIF2S2 EIF3E EIF3H EIF3I EIF3J EIF3K EIF4A1 EIF4A2 EIF4A3 EIF4EBP1 EIF4G1 EIF5A ELAVL1 ELF3 ELK3 ELL2 ELOB ELOC EMC8 EMP1 EMP2 EMP3 ENO1 EPAS1 EPDR1 EPHX1 EPS8 ERBB3 ERCC1 ERGIC1 ERH ERI3 ERRFI1 ESPN ESYT2 ETFB ETS2 ETV1 EVA1C EXOC7 EXOSC8 EZH2 EZR F12 F3 FA2H FABP5 FADS1 FAM111A FAM111B FAM120A FAM174C FAM177A1 FAM204A FAM20C FANCA FANCI FAS FASTK FBL FBXL16 FBXO17 FBXO2 FBXO32 FBXO44 FBXW5 FCER1G FCGR2A FCGRT FDPS FEN1 FERMT1 FGFBP1 FGFR2 FGGY FHL2 FIBP FILIP1 FKBP11 FKBP4 FLNB FLNC FLOT1 FN1 FNBP1L FNDC3B FNIP2 FOLR1 FOS FOSB FOXA2 FOXM1 FOXN3 FOXO3 FSTL1 FUCA1 FUS FXYD5 G0S2 GADD45A GADD45B GADD45GIP1 GAMT GAPDH GAS6 GBP2 GCC2 GCHFR GCLC GCSH GDF15 GDI2 GEM GFUS GGA1 GGCT GGH GGTLC1 GINS2 GIPC1 GLCCI1 GLIS3 GLO1 GLRX3 GLUL GMNN GMPS GNA15 GNB2 GNG11 GNG5 GNLY GOLGA4 GOLGA7B GOLM1 GOLPH3 GPC1 GPC4 GPCPD1 GPI GPR160 GPRC5C GPSM2 GRN GSDMD GSTM3 GSTO1 GTF2A2 GTF2H5 GTF2I GTF3A GTSE1 GTSF1 GUK1 H1-10 H1-2 H2AC25 H2AC6 H2AJ H2AX H2AZ1 H2AZ2 H2BC11 H2BC5 H3-3A H3-3B H4C3 HAT1 HBEGF HDAC1 HDAC2 HDHD3 HEBP2 HELLS HES1 HES4 HEXA HEXIM1 HHLA2 HIF1A HIKESHI HINT1 HINT2 HJURP HLA-A HLA-C HLA-DMA HLA-DPA1 HLA-DPB1 HLA-DQA1 HLA-DQB1 HLA-DRA HLA-DRB1 HMG20B HMGA1 HMGA2 HMGB1 HMGB2 HMGB3 HMGN1 HMGN2 HMGN3 HMGXB4 HMMR HNMT HNRNPA0 HNRNPA1 HNRNPA2B1 HNRNPA3 HNRNPAB HNRNPC HNRNPD HNRNPF HNRNPH3 HNRNPL HNRNPM HNRNPR HNRNPU HNRNPUL1 HOPX HOXD1 HP1BP3 HPGD HPN HPRT1 HRAS HSBP1L1 HSD17B10 HSF1 HSP90AA1 HSP90AB1 HSPA1B HSPA5 HSPA6 HSPA8 HSPB1 HSPD1 HSPE1 HSPH1 HYAL2 HYCC1 HYLS1 IAH1 ICAM1 ID3 IDH2 IDI1 IDS IER2 IER3 IFI27 IFI27L2 IFI44L IFI6 IFIT1 IFITM1 IFITM2 IFITM3 IFRD1 IFRD2 IFT22 IFT25 IFT57 IGF2BP2 IGFBP2 IGFBP3 IGFBP5 IGFBP6 IGFBP7 IL1RN IL20RB IL37 ILF2 IMMP1L IMPA2 IMPDH2 INO80C IQGAP1 IQGAP3 IRF2BP2 IRX2 IRX3 ISG15 ISG20 ISYNA1 ITGA2 ITGA3 ITGAE ITGB1BP1 ITGB3BP ITGB6 ITGB8 ITM2C ITPKC JAK1 JPT1 JUN JUNB KCMF1 KCNJ15 KCNK1 KCNK5 KCNK6 KCNQ3 KDELR3 KDM5B KDM6B KDSR KHDRBS1 KIF20B KIF23 KIF2C KIF4A KIF5B KIFC1 KIFC2 KISS1R KLF2 KLF4 KLF6 KLHDC2 KLHL24 KLK10 KLK11 KNSTRN KPNA2 KPNB1 KRT10 KRT17 KRT18 KRT19 KRT7 KRT8 KRTCAP2 KRTCAP3 KXD1 LAD1 LAGE3 LAMP2 LAMP3 LAMTOR4 LAMTOR5 LAPTM4A LARP1 LASP1 LBH LDAF1 LDHA LDHB LDLR LEMD1 LENG8 LEPROT LGALS1 LGALS3 LGALS3BP LGALS4 LGMN LIMA1 LIPH LITAF LMAN1 LMNB1 LMNB2 LPCAT1 LPIN1 LPP LRCH4 LRP10 LRRC4 LRRC8A LRRFIP1 LRRK2 LSM10 LSM14A LSM2 LSM3 LSM4 LSM5 LSM6 LSM7 LSM8 LTBR LY6D LY6E LY96 LYAR LYN LYPLA1 LYPLA2 LYZ MACC1 MACF1 MACROD2 MACROH2A1 MAD2L1 MAD2L2 MAF1 MAFB MAFF MAFG MAGED1 MAGED2 MAGEF1 MAGI3 MAGOHB MAL2 MALL MANF MAOA MAP1B MAP1LC3B MAP2K2 MAP3K13 MAPK1IP1L MAPRE3 MARCKSL1 MARVELD1 MAST4 MB MBD2 MBD4 MBIP MBNL1 MBOAT7 MBP MCL1 MCM10 MCM2 MCM3 MCM4 MCM5 MCM6 MCM7 MCRIP2 MCUB MDFI MDH1 MDH2 MDK MEA1 MED13 MED29 MELK MET METRN METTL22 METTL26 MFF MFHAS1 MGP MGST1 MICOS10 MIF MIS18A MKI67 MKKS MKNK2 MLLT3 MLPH MMP14 MMP7 MND1 MNS1 MORF4L1 MPC1 MPG MPST MPZL2 MRC2 MRM2 MROH6 MRPL11 MRPL12 MRPL13 MRPL15 MRPL17 MRPL19 MRPL20 MRPL37 MRPL51 MRPL52 MRPL9 MRPS11 MRPS12 MRPS15 MRPS16 MRPS21 MRPS26 MRPS6 MSLN MSMO1 MSN MT-ATP6 MT-CO1 MT-CO2 MT-ND1 MT-ND3 MT-ND4L MT1E MT1X MT2A MTCH2 MTDH MTHFD2 MTPN MTSS1 MTUS1 MUC16 MUC21 MX1 MXD3 MYADM MYBL2 MYDGF MYH9 MYL6 MYL9 MYLIP MYO6 MZT1 MZT2A MZT2B NAA10 NAA20 NAA38 NAA50 NABP2 NACA NAE1 NANS NAP1L1 NAP1L4 NAPRT NASP NAXE NBL1 NCAPD2 NCAPG NCAPG2 NDRG1 NDUFA1 NDUFA12 NDUFA13 NDUFA2 NDUFA6 NDUFAB1 NDUFAF8 NDUFB1 NDUFB11 NDUFB3 NDUFB9 NDUFC2 NDUFS4 NDUFS5 NDUFS6 NDUFS8 NDUFV2 NECAB1 NECTIN2 NECTIN4 NEDD4L NEDD8 NEDD9 NEK2 NEK8 NELFE NEU1 NFATC3 NFE2L3 NFIA NFIC NFIX NFKBIA NFKBIZ NFYB NHERF2 NHP2 NHSL3 NIFK NINJ1 NINJ2 NIPA2 NKX2-1 NME1 NME3 NME4 NMRK1 NMU NONO NOP10 NOP53 NOP56 NOVA1 NPC2 NPDC1 NPM1 NPM3 NQO1 NR1H2 NR2C2AP NRGN NRP1 NRP2 NSD2 NSMCE4A NT5C3A NT5E NTHL1 NUCB1 NUCKS1 NUCLEOLIN NUDC NUDT1 NUDT14 NUDT15 NUDT21 NUDT5 NUDT8 NUF2 NUMB NUP37 NUPR1 NUSAP1 NUTF2 NXT1 OAS1 OAZ1 OCIAD2 ODC1 ODF2L OFD1 OGT OIP5 OLA1 OLFML3 ONECUT3 ORC6 ORMDL1 OST4 OSTC P4HTM PA2G4 PABPC1 PAFAH1B3 PAG1 PAICS PAIP1 PAPSS2 PARK7 PARP1 PATJ PAXX PBK PBXIP1 PCBD1 PCLAF PCNA PCNP PCSK1N PDAP1 PDCD5 PDLIM2 PDLIM3 PDLIM4 PDXK PDZK1IP1 PEBP4 PEG10 PERP PFDN2 PFDN4 PFKFB2 PFKFB3 PFN1 PFN2 PGAM1 PGLS PGP PGRMC1 PHACTR1 PHACTR2 PHB1 PHF19 PHGDH PHIP PHLDA1 PHLDA2 PHLDA3 PIGA PIGR PIGS PIM3 PIN1 PITX1 PKM PKMYT1 PKN1 PKP3 PLA2G1B PLAAT4 PLAT PLAUR PLD3 PLEC PLEKHA5 PLK1 PLLP PLP2 PLPP2 PLS3 PLSCR1 PLXNB2 PMAIP1 PMM1 PNPLA2 PNRC1 POC1A POLD2 POLE3 POLG2 POLR1D POLR1G POLR2E POLR2F POLR2G POLR2H POLR2I POLR2J POLR3K PON2 PON3 POP7 PPA1 PPIA PPIH PPIL1 PPM1G PPM1N PPP1CA PPP1CC PPP1R10 PPP1R14A PPP1R14B PPP1R15A PPP1R16A PPP1R1B PPP1R2 PPP1R35 PPP2R5C PPP2R5E PPP4C PRC1 PRDX1 PRDX2 PRDX3 PRELID1 PRELID3B PRKAR1A PRKDC PRKRA PRMT1 PRPF38B PRPF40A PRR11 PRR15L PRRG4 PRSS1 PRSS2 PRSS22 PRSS23 PRSS3 PRSS8 PRTFDC1 PSCA PSIP1 PSMA1 PSMA4 PSMA7 PSMB1 PSMB2 PSMB3 PSMB6 PSMB7 PSMC3 PSMD14 PSMD7 PSMD8 PSME1 PSME2 PSME3IP1 PSMG3 PTBP1 PTGES3 PTGS2 PTK6 PTMA PTMS PTP4A1 PTP4A2 PTP4A3 PTPMT1 PTPN13 PTPRE PTPRN2 PTRHD1 PTTG1 PXMP2 PYCARD QSOX1 RAB11FIP1 RAB17 RAB27B RAB34 RAB40C RAB5IF RABAC1 RAC1 RAC3 RACGAP1 RACK1 RAD1 RAD21 RAD23A RAD51 RAD51AP1 RAD51C RAI14 RALBP1 RAMP1 RAN RANBP1 RAP1A RARRES2 RASD1 RBBP4 RBBP7 RBBP8 RBCK1 RBM17 RBM25 RBM42 RBM8A RBMX RBPMS RBX1 RCCD1 RCN1 RDH10 RDX RECQL4 REEP4 REEP6 RER1 REX1BD RFC2 RFC3 RFC4 RGCC RGS1 RGS10 RGS16 RGS2 RHBDD2 RHBDF2 RHBDL1 RHEB RHNO1 RHOA RHOB RHOBTB3 RHOC RHOD RHOF RHOV RIC3 RILPL2 RIPK2 RNASE1 RNASEH2A RNASEH2B RNASEH2C RNASET2 RND1 RNF26 RNF5 RNPS1 ROMO1 RPA2 RPA3 RPL10 RPL12 RPL13 RPL13A RPL14 RPL15 RPL17 RPL18 RPL18A RPL19 RPL21 RPL24 RPL28 RPL29 RPL30 RPL31 RPL32 RPL35A RPL36A RPL36AL RPL37 RPL38 RPL39L RPL4 RPL5 RPL6 RPL7 RPL7A RPL8 RPL9 RPLP0 RPLP1 RPP25 RPS10 RPS11 RPS13 RPS14 RPS16 RPS17 RPS18 RPS19 RPS19BP1 RPS2 RPS20 RPS27 RPS27A RPS29 RPS3 RPS3A RPS4X RPS5 RPS6 RPS7 RPS9 RPSA RRBP1 RRM1 RRM2 RSL1D1 RSRC1 RTN4RL2 RTRAF RUSC1 RUVBL1 S100A11 S100A13 S100A14 S100A16 S100A2 S100A4 S100A6 S100A9 S100P SAC3D1 SACK1A SAE1 SAMD4B SAPCD2 SAT1 SCCPDH SCD SCGB1A1 SCGB2A1 SCGB3A1 SCGB3A2 SCNN1A SCP2 SCPEP1 SCTR SDC1 SDC4 SDCBP2 SDHA SDR16C5 SEC11A SEC11C SEC62 SECTM1 SELENBP1 SELENOH SELENOM SELENOP SELENOW SEMA3A SEMA3B SEMA4A SERBP1 SERF2 SERINC1 SERPINA1 SERPING1 SERTAD1 SET SF3B1 SF3B2 SF3B5 SFN SFPQ SFT2D1 SFTA2 SFTPA1 SFTPA2 SFTPB SFTPC SGCE SGK1 SGMS2 SGO1 SGO2 SH3BGRL3 SH3BP5 SH3YL1 SHARPIN SHISA3 SHISA5 SIGMAR1 SIRT2 SIVA1 SKA2 SKA3 SKIL SLBP SLC12A2 SLC16A5 SLC22A31 SLC25A29 SLC25A3 SLC25A37 SLC25A39 SLC25A5 SLC25A6 SLC2A4RG SLC30A2 SLC34A2 SLC38A2 SLC39A7 SLC39A8 SLC40A1 SLC43A3 SLC4A11 SLC5A3 SLC68A1 SLC6A14 SLC6A8 SLC75A1 SLC7A5 SLCO1B3 SLCO3A1 SLFN13 SLIRP SLPI SMAGP SMARCA4 SMARCB1 SMC1A SMC2 SMC3 SMC4 SMCO4 SMDT1 SMIM14 SMIM30 SMS SMURF2 SND1 SNF8 SNRNP25 SNRNP40 SNRPA1 SNRPB SNRPC SNRPD1 SNRPD2 SNRPD3 SNRPE SNRPF SNRPG SNRPN SNU13 SNX30 SNX5 SNX6 SOCS3 SOD1 SOD2 SOD3 SON SORBS2 SORBS3 SOX4 SOX9 SPAG9 SPATS2L SPC25 SPINK1 SPINT1 SPINT2 SPP1 SPRR1B SPRR3 SQLE SQOR SQSTM1 SRD5A3 SRGN SRM SRP14 SRP9 SRPK1 SRRM1 SRSF1 SRSF10 SRSF11 SRSF2 SRSF3 SRSF5 SRSF7 SRSF9 SSB SSBP1 SSNA1 SSR4 SSRP1 SSU72 ST3GAL1 ST3GAL5 ST8SIA4 STAP2 STARD10 STAT1 STAT3 STEAP1 STEAP2 STEAP4 STING1 STIP1 STK17A STK24 STMN1 STOM STOML2 STRA6 STRAP STUB1 STX1A STXBP1 SUB1 SUCLG1 SUMO1 SUMO2 SUMO3 SUPT4H1 SUPT5H SURF1 SUSD2 SYNE1 SYNE2 SYNGR2 TACC3 TACSTD2 TAF10 TAF1D TALDO1 TANC2 TAPBP TATDN1 TBCA TBCB TC2N TCEA1 TCEA3 TCEAL4 TCEAL8 TCEAL9 TCF19 TCIM TCP1 TEDC2 TESC TEX264 TEX30 TEX9 TFDP1 TFF3 TFPI TFPI2 TGFBI TGFBR3L TGM2 TIMCC TIMM10 TIMM50 TIMP1 TIMP2 TIMP3 TJP3 TK1 TKT TLE5 TM4SF4 TM7SF3 TMA7 TMBIM1 TMBIM6 TMC5 TMC6 TMC8 TMCO1 TMED10 TMED2 TMEM106C TMEM120B TMEM129 TMEM134 TMEM14B TMEM14C TMEM160 TMEM176A TMEM176B TMEM18 TMEM184A TMEM205 TMEM208 TMEM237 TMEM245 TMEM256 TMEM41A TMEM43 TMEM50A TMEM50B TMEM59 TMEM64 TMEM9 TMEM91 TMEM97 TMEM98 TMPO TMSB4X TNC TNFAIP2 TNFRSF12A TNFRSF1B TNFSF10 TNIK TNIP2 TNNC2 TNNT1 TNRC6B TOMM22 TOMM40 TOMM7 TOP1 TOP2A TPD52L2 TPGS2 TPI1 TPM2 TPM3 TPM4 TPPP3 TPRKB TPSB2 TPT1 TPX2 TRA2B TRADD TRAF7 TRAM1 TRAPPC1 TRAPPC6A TREM1 TRIB1 TRIM2 TRIP13 TRIP6 TRIR TRMT112 TROAP TRPM4 TSC22D1 TSC22D3 TSC22D4 TSHZ2 TSPAN1 TSPAN13 TSPAN3 TSPAN4 TSPAN6 TSPAN8 TSPO TSPYL1 TSTD1 TTC3 TUBA1A TUBA1B TUBA1C TUBB TUBB4B TUBG1 TUFM TUG1 TWF2 TXN TXNIP TXNL1 TXNL4A TXNRD1 TYMP TYMS TYROBP U2SURP UBA2 UBAC1 UBB UBE2C UBE2D2 UBE2E3 UBE2F UBE2H UBE2I UBE2M UBE2N UBE2R2 UBE2S UBE2T UBE2V2 UBL5 UBXN6 UCP2 UFD1 UGDH UHRF1 UNC5B UNG UPF3A UQCC2 UQCR10 UQCR11 UQCRC1 UQCRH URM1 USP1 UXT VAMP5 VAMP8 VBP1 VDAC1 VDAC2 VDAC3 VEGFA VGLL4 VIM VKORC1 VPS28 VPS29 VSIG10 VSIG2 VSIR VSTM2L WARS1 WBP11 WDR33 WDR45B WDR76 WDR83OS WFDC2 WFDC3 WNK1 WNT10A WNT7B WSB1 XBP1 XPO1 XRCC2 XRCC5 XRCC6 YBX1 YEATS4 YIF1A YIPF3 YWHAE YWHAG YWHAH YWHAQ YWHAZ ZC3H15 ZDHHC12 ZFAND1 ZFAND2A ZFP36 ZFP36L1 ZFP36L2 ZNF322 ZNF385B ZNF428 ZNF467 ZNF503 ZNF593 ZNF706 ZNHIT1 ZNRF1 ZWILCH ZWINT

Column: Table7.xlsx-Sheet1-Unnamed_1
Genes (14): ADAM12 ALOX5AP ARHGAP11A CCL20 DAPK2 DTL EXO1 GAPDH GPRIN1 HLA-DQA1 OASL PTTG1 SLC16A3 TYMS
